Paper: PMC8965740
Gene lists read by software from the paper's tables and supplementary files (Rummagene). Names were converted to human gene symbols, whatever the organism studied; row order is not kept.

Column: Data_Sheet_1.docx-0-Target
Caption: CFX96™ real-time cycler (Bio-Rad, Hercules, California, USA). Details on primer pairs are shown in **Supplementary Table S1**  Click here for additional data file
Genes (7): BAX, DDIT3, HMOX1, HPRT1, HSPA5, IL6, XBP1
